Source: Rummagene, which extracts columns of genes from supplementary tables. Genes are given as human symbols even where the study used another organism, and not in the table's order.

Genes (61): ABHD5, ACOT7, ADH5, ADI1, ADSL, AKR1A1, ALDOC, APRT, B3GALT5, BACH1, CAV1, CDA, COX6B1, CPT1A, DBI, EPHX1, ESD, EXT1, FADS1, FADS2, FAR1, FASN, FDPS, GAPDH, GCLM, GM2A, GOT1, GSS, HMGCS1, HMOX1, IDH1, IVD, LDHA, LTA4H, ME1, MED16, MGLL, MRPS15, MT-ND1, MVD, NAXE, NDUFV3, NUBPL, OPLAH, PGK1, PGM1, PGP, PLIN2, PLIN3, PNPLA2, PPA1, PPIL3, SC5D, SCD, SLC44A2, TBL1X, TKT, TPI1, TXN2, TXNRD1, UGCG
Column: 41598_2023_Article_48018.nxml--Gene_name
Caption: induced changes in the cellular metabolism, the DAPs mapped in the Reactome pathway, ‘Metabolism (R-HSA-**1**)  DAPs involved in the metabolism of IPEC-J2 cells exposed to n-3 PUFA, LPS, or n-3 PUFA + LPS treatments (log2FC ≥ 1.2 or ≤ -1.2 with adjusted p-value ≤ 0.05)NUBPLMVDPGM1FASNLDHASC5DCAV1SLC44A2OPLAHPPIL3FADS2ND1FADS1TXN2SCDIVDEXT1B3GALT5TBL1XDBICOX6BNDUFV3NAXEGOT1ME1GSSAKR1A1ESDADSLADH5LTA4HTPI1TKTFDPSTXNRD1PGPACOT7PGK1MRPS15GM2AHMGCS1UGCGIDH1GAPDHMED16PPA1APRTALDOCADI1BACH1CDACPT1AFAR1PNPLA2PLIN3GCLMABHD5HMOX1MGLLEPHX1PLIN2

Paper: PMC10703801
